Paper: PMC6280185
Source: Rummagene, which extracts columns of genes from supplementary tables. Genes are given as human symbols even where the study used another organism, and not in the table's order.

Column: Table_4.DOCX-0-Gene_Name; Table_1.XLSX-ARRB1-ARRB1; Table_1.XLSX-Sheet1-Gene_Name
Caption: Click here for additional data file
Genes (309): UBC, RANBP9, ARF6, CALM3, DNAH3, ELMO2, NOTCH1, VIM, DNM1, CDC42, ITCH, H1-2, SF3B2, BTK, EIF4B, EIF3I, THRAP3, SCYL2, GNG2, POLR1C, BCLAF1, PIK3C2A, RALGDS, ATP5F1A, HSP90AA1, IKBKB, SLC2A14, PRMT5, CSK, LYN, PTH1R, PTHLH, PFKFB3, YWHAH, CLTCL1, CCR2, ARPC5, DDX27, MAPK10, FAS, SLC9A1, PPP2CA, RPL3, AP3D1, BRPF1, ARHGEF18, SAG, TP53, ALDH4A1, TF, H2AX, MAP3K5, AP2B1, ARR3, ACTB, SRRM2, CMBL, CHD1, ANXA2, POLR2E, IGF2BP2, INA, PTCH2, CFL1, ARRDC1, TSHR, NAA15, DPY30, LYRM7, GRK6, RPS3A, CUL3, RAF1, STUB1, TMOD3, CYTH1, ZBTB43, ROCK1, GNMT, TUBB2A, CNGA3, H2AC21, MYH9, KTN1, PPM1A, GLP1R, DGKE, RAB11FIP5, CKAP4, NAA10, CSN2, PPM1B, SRC, PPIA, AP1B1, CXCL12, DKC1, ADRA1B, TUBA4A, GRK2, AKT1, KPNA3, PES1, YWHAE, TUBA3C, MAPK1, PDE4D, FLNA, KCTD3, YWHAB, DVL2, YWHAZ, MYH1, NEK6, RGS3, JAK1, CTTN, HGS, AGTR1, H1-10, RBM10, GRK3, MLNR, MAP3K1, DGKG, SLC9A5, GRK5, GNAS, MAP2K3, TPM4, KIF3A, S100A9, DMD, SNCA, ARRB2, HSPA9, RTF1, POT1, HDGFL2, GNAQ, TRHR, CYTH2, AP3B1, HNRNPM, EEF1A2, SREBF2, GSN, NPM1, CHUK, OPRD1, RPL6, TUBA1C, FPR1, TUBB, POLR1G, ADH6, POLR1E, HNRNPU, STAM, SNRPD1, BAG1, ACACA, ACTA1, PTGER4, SMO, MYL6, IGF1R, HSPA8, HNRNPA1, UBB, DGKH, CXCR4, DCAF5, XRCC5, GPR50, FASN, LIMA1, RPS27A, MAP1B, ARRDC4, YES1, NSF, PKM, RPS2, HCRTR1, RPL7L1, USP33, HIBCH, HCK, RPA1, STK38L, POLR1A, RAB5A, CXCR2, KHK, RAB1A, H3-3B, H4C14, HIF1A, SPTAN1, AVPR2, AP2A1, PRPF4, MYO1C, H2BC17, YWHAG, AP4B1, OPRM1, APLP1, RPL15, BOP1, ALYREF, KBTBD8, ACIN1, PTAFR, ARRB1, MT1A, TACR1, PDXP, WDR77, CLTC, PIK3R2, RPS8, STXBP5, FZD4, ATR, EDNRA, CD247, KLHL12, NEDD4, KIF2C, PLA1A, MAPK14, NOLC1, YY1, AXIN1, CSNK2A1, ADRB1, EGFR, RPS17, CPNE8, DHRS2, JUN, TCOF1, NOP10, TTN, EPS15, RPL7A, HSPA5, C5AR1, TRAF6, G3BP1, HNRNPH1, NFKBIA, CPA1, LIMK1, ENAH, EGF, ARRDC3, GNB1, ATP5F1B, MAP2K4, UBA52, USP24, ARHGAP32, CCL14, HNRNPL, NUCLEOLIN, H2AC11, LRP1B, RHO, MAP2K1, IGHMBP2, CALD1, ZYX, FGR, HNRNPA3, SDC3, DOCK4, GSK3B, LRP4, MYL12B, ADRB2, SPIN1, RPL22, CCR5, CLTA, MPRIP, DRD4, MAPK3, GPR3, PRKN, TMPO, KIF26A, YBX1, YWHAQ, HTR2C, ILK, DVL1, BACH2, P4HB, CHRM1, HNRNPK, STK38, MAPK9, MDM2, HDLBP, DGKZ, HSPA1B

Column: Table_2.XLSX-ARRB2-ARBB2; Table_2.XLSX-Sheet1-Gene_Name
Caption: cumulated known interaction partners for β-arrestin1 or β-arrestin2 are detailed in Supplementary Tables S1, **S2**  Click here for additional data file
Genes (429): G3BP2, PTBP1, CAPZA1, DGKE, IKBKB, BOLA2B, ILK, FAS, HNRNPA2B1, PRKN, SENP1, CENPF, MAP1B, AGTR1, RPL31, POLR2E, PKM, TNFSF8, CTNNA1, DCD, ARHGEF11, EGF, MYH10, C1QBP, NAP1L1, SF3B1, OXTR, GNA11, PABPC3, JPH1, NOP56, CTNND1, ADGRB1, AKAP5, PABPC1, TMEM169, KBTBD8, RPS6, MYH9, RPL15, ARHGEF6, MYOCD, HNRNPH1, SPIN3, VPS35, KPNB1, HSPA5, PDE4D, CSN2, GPR37, HNRNPR, PTAFR, TBXA2R, IGF1R, PRKCB, AHCYL2, LRP11, SIRT1, CALCRL, CLTB, GLI3, NTSR1, WEE1, CCDC102B, VIM, DRD4, DVL2, UBR5, CYTH2, RXFP1, HNRNPC, POLR1A, MRPL43, HSPA1B, NOP10, CENPM, UBC, POU2F1, SFPQ, SDHA, TRIM28, MAP3K14, AP1B1, BSN, MYO1C, MAP2K2, CCT6A, RPS27A, EMILIN1, EEF1A2, RALGDS, RANGAP1, CAMK2D, CLTCL1, RPS3A, GLI2, STC2, HNRNPH2, RAF1, HDAC2, SF3B2, HTR2C, CYTH1, RPA1, NUCLEOLIN, LIMA1, RPA2, BCLAF1, TMPO, ILF3, DGKZ, LBR, TMOD3, POLR1B, MCM3, SF3B3, GSN, CXCR4, RPL4, H2AC21, AP2B1, CALM3, FASN, TUBB4A, HIPK3, GLI1, RPLP1, RTF1, ANKRD11, RPL28, RPS4X, ARRDC4, TMEM38A, SAG, YWHAB, PABPC4, CUL3, EPB41L3, TUBB4B, UTP25, PPP1R12A, MAPK14, MAP2K4, GPBP1L1, MAP3K7, TUBB3, RAB5A, AP3B2, ADRB2, PTGER2, RPL35A, TRHR, CUL5, EIF4B, AP2M1, RFX1, HNRNPL, NFKBIL1, RPL7L1, CFL1, MED4, INSR, MLLT1, SPTBN1, WNT5A, CXCR2, SRC, PEBP1, RPL18, YWHAH, ERH, MED8, UBA52, SNRPD2, HNRNPA0, NAA15, KCNAB1, WDR26, PFKFB3, HGS, SRPK2, RPL12, AP2A1, TGFBR3, SYNE2, H1-1, RPL11, TFAP4, TRPV4, KANK1, KPNA3, CDK7, ADGRG1, NPHS1, DBN1, PHKA2, LEO1, XRCC5, AVPR2, NHERF2, HCRTR1, HNRNPK, HNRNPF, PPIA, PRMT1, RPL19, DRD2, MRPL44, EIF1AD, EVI2A, EFTUD2, MYL6, ENG, CSNK1A1L, TUBA8, NTS, RAB5C, SPIN1, AHCYL1, SRRM2, HDGFL2, H1-2, XPO1, CDK4, ANXA2, ARF6, RPL35, MLLT3, STAT1, EDNRA, ITCH, RPS17, HSPA1L, SLC22A5, MAPK3, MAS1, RPLP0, YWHAG, MANSC1, GNAQ, HSPA6, ARRDC3, AP2A2, MDM2, TPCN2, AFF4, ARRB2, GNA15, SERBP1, DDX27, TRAF6, IGFALS, XRCC6, WDR77, HSPB8, MAPK1, DDX5, CEP170, BRPF1, PTPA, SPTAN1, POMC, DDX3X, CTTN, RPL30, HTATSF1, EEF2, CSNK2A2, EGFR, FZD4, PRPF4, CDC42, CHUK, KPNA4, RPL36, NKTR, RPL21, TUBA4A, POLR1F, TACR1, GRK3, ARRB1, SMO, SMARCC2, TUBA1C, BOP1, NINL, RPL26, RPL7, H2AX, RAD18, AKAP12, ARHGAP21, PRMT5, ALYREF, NFKBIA, CYTIP, CDK13, LHCGR, C5AR1, ADCY2, H2BC17, GRK6, PTGES3, MLNR, NDUFS7, P4HB, TUBA3C, MAP3K5, GCG, GAPDH, UBB, HNRNPM, GPR3, FLNB, PTGDS, CTPS1, ACTC1, NAA10, GPR156, MAP3K1, YWHAQ, CLIC1, GRK2, OPRM1, SLC9A5, CLTC, RAMP1, DDX1, KIF3A, RHO, MAPK10, CAPN1, AKT2, POLR1C, GPR55, ARPC5L, DHX15, HNRNPU, STUB1, RPN2, RPS19, SDC3, CSK, PPP2CA, EEF1A1, OPRD1, H1-10, PES1, IGF2BP1, KLHL12, ARR3, S1PR1, CDK3, NEDD4, SNRPD1, AP3B1, FLNA, CLNS1A, ARHGAP22, RPL3, NSUN2, TUBA1A, RPS7, RPS13, RPL14, STK38, CLTA, RPL6, AP3D1, RPL22, PPM1A, PTGER4, HNRNPA1, MAP2K1, OXER1, HSPA8, THRAP3, TCOF1, CPNE1, RPS8, RPL7A, TUBB2A, FBL, CAPZA2, LIMK1, HTR2A, TAB2, MOB1A, ADRB1, EIF2AK4, PRP4K, MED27, PPM1B, RPLP2, PPP2R1A, DYNC1H1, RPS3, AKT1, ZRANB2, NONO, ARHGEF12, AFDN, MAPK9, HSP90AB1, CSNK2A1, SCYL2, PAK5, CENPB, USP33, ARHGAP17, ACTB, NOLC1, TAB1, FZD2, BOLA2, COPRS, ACTG2, EPB41L5, RAB11FIP5, PRKACA, AARSD1, RBM10, HNRNPD, DKC1, YWHAE, S100A9, PIK3C2A, NPM1
